Paper: PMC7743101
Gene lists read by software from the paper's tables and supplementary files (Rummagene). Names were converted to human gene symbols, whatever the organism studied; row order is not kept.

Column: media-2.xlsx-Seroconversion_vs_MS_proteomics-Protein_name
Caption: of proteins and dozens of immune cell types significantly correlated with seroconversion (Fig. S1b–f, **Supp. Files S2**)
Genes (305): A1BG, A2M, AACS, ABCC2, ACTB, ACTC1, ACTG1, ACTN1, ACTR3, ADIPOQ, AFM, AGT, AHSG, ALB, ALDOA, ALDOB, AMBP, ANG, ANGPTL6, ANK1, ANXA6, APCS, APMAP, APOA1, APOA2, APOA4, APOB, APOC1, APOC2, APOC3, APOC4, APOD, APOE, APOF, APOH, APOL1, APOM, ARPC1B, ATP2A3, ATP5F1B, ATRN, AZGP1, B2M, BCHE, BLVRB, BST1, BTD, C1QA, C1QB, C1QC, C1R, C1RL, C1S, C2, C3, C4A, C4B, C4BPA, C4BPB, C5, C6, C7, C8A, C8B, C8G, C9, CA1, CALR, CAMP, CAP1, CAPZA1, CAT, CAVIN2, CD14, CD5L, CDH13, CETP, CFB, CFD, CFH, CFHR1, CFHR2, CFHR3, CFHR5, CFI, CFL1, CFP, CHN2, CLEC3B, CLIC1, CLU, CNDP1, CNN2, COL6A3, COMP, CORO1A, CORO1C, CP, CPB2, CPN1, CPN2, CRP, CST3, CTSD, DBH, DEFA1, ECM1, EFEMP1, ENPP2, ERN1, F10, F11, F12, F13A1, F13B, F2, F5, F7, F9, FBLN1, FCGBP, FCGR3B, FCN2, FCN3, FERMT3, FETUB, FGA, FGB, FGL1, FLNA, FN1, FOXN4, FTL, GAPDH, GC, GGH, GP1BA, GPI, GPLD1, GPX3, GREB1L, GSN, HABP2, HBA1, HBB, HBD, HBG1, HGFAC, HLA-A, HP, HPR, HPX, HRG, HSPA5, HSPA8, HSPG2, ICAM1, IGFALS, IGFBP2, IGFBP3, IGFBP4, IGL, IGLL1, IGLL5, INHBC, ITGA2B, ITGB3, ITIH1, ITIH2, ITIH3, ITIH4, JCHAIN, KLKB1, KNG1, KRT1, KRT10, KRT2, KRT86, KRT9, LBP, LCAT, LCN2, LCP1, LDHB, LGALS1, LGALS3BP, LILRA3, LIMS1, LOC102723407, LOC102724971, LPA, LRG1, LTF, LUM, LYZ, MAN1A1, MASP2, MBL2, MFAP4, MICU2, MINPP1, MMP2, MMRN1, MST1, MYH9, MYL12A, MYL6, NEB, OAF, ORM1, ORM2, PARN, PARVB, PCSK9, PCYOX1, PDIA3, PDLIM1, PF4, PFN1, PGLYRP2, PI16, PIGR, PIKFYVE, PKM, PLEK, PLG, PLTP, PON1, PPBP, PPIA, PRDX2, PRDX6, PRG4, PROC, PROS1, PROZ, PRSS1, PSMA5, PZP, QSOX1, RAB10, RAP1B, RBP4, RNASE1, RNASE4, RTN4, RTN4R, S100A12, S100A8, S100A9, SAA1, SAA2, SAA4, SELENOP, SELL, SELP, SERPINA1, SERPINA10, SERPINA3, SERPINA4, SERPINA5, SERPINA6, SERPINA7, SERPINC1, SERPIND1, SERPINF1, SERPINF2, SERPING1, SFTPB, SH3BGRL3, SHBG, SLC2A14, SLC35D4, SLC4A1, SPARC, SPARCL1, STOM, SYNM, TAGLN2, TF, TFRC, TGFBI, TGFBR2, THBS1, THBS4, TIMP1, TLN1, TNXB, TPI1, TPM3, TPM4, TTR, TUBA4A, TUBB, TUBB1, TYMP, VASN, VCL, VNN1, VTN, VWF, WDR1, YWHAE, YWHAZ, ZYX

Column: media-4.xlsx-Seroconversion_vs_MSD-Analyte
Caption: correlations in the MS proteomics, SOMAscan® proteomics, and MSD datasets (Fig. S1b, Supp. Files S2–**4**)
Genes (42): CCL13, CCL15, CCL17, CCL2, CCL27, CCL7, CCL8, CHI3L1, CRP, CXCL10, CXCL11, EPO, ICAM1, IFNA2, IFNB1, IFNG, IFNL1, IL10, IL13, IL15, IL17A, IL17B, IL17C, IL17D, IL17F, IL18, IL2, IL22, IL27, IL3, IL31, IL4, IL5, IL6, IL7, IL9, MIF, PIGF, TNFSF10, TPO, TSLP, VEGFD
